Paper: PMC3326554
Gene lists read by software from the paper's tables and supplementary files (Rummagene). Names were converted to human gene symbols, whatever the organism studied; row order is not kept.

Column: bcr3054.nxml--Unnamed_1; bcr3054.pdf-10-Unnamed_1
Caption: in EMT, cell invasion and metastasis. qPCR analysis of gene expression in BT549-ARTN and MDA-MB-23**1**  Effects of forced expression of ARTEMIN (ARTN) in estrogen receptor (ER) negative mammary carcinoma (ER-MC) cells on expression of genes functionally involved in epithelial-mesenchymal transition (EMT) and metastatic progressionGeneCTNNB1CTNNA1CTNNGOCLNCDH1SNAI2VIMTWIST1SPARCNME1PLAUMMP9METMMP2MTA2MMP1NFKB1ANFKB1ERBB2MYC
Genes (19): CDH1, CTNNA1, CTNNB1, ERBB2, JUP, MET, MMP1, MMP2, MMP9, MTA2, MYC, NFKB1, NME1, OCLN, PLAU, SNAI2, SPARC, TWIST1, VIM
